Source: Rummagene, which extracts columns of genes from supplementary tables. Genes are given as human symbols even where the study used another organism, and not in the table's order.

Genes (559): ALX3, ARGFX, ARNT2, ASCL1, ATF2, ATF3, ATF4, ATF6, ATF7, ATOH7, BACH1, BACH2, BARHL1, BARHL2, BARX1, BARX2, BATF, BATF3, BCL6, BCL6B, BHLHE22, BHLHE23, BHLHE40, BHLHE41, BSX, CDX1, CDX2, CDX4, CEBPA, CEBPB, CEBPD, CEBPE, CEBPG, CENPB, CLOCK, CREB1, CREB3, CREB3L1, CREB3L4, CREM, CTCF, CTCFL, CUX1, CUX2, DBP, DLX5, DLX6, DMRT3, DMRTA2, DMRTC2, DPRX, DRGX, DUX4, DUXA, E2F1, E2F2, E2F3, E2F4, E2F6, E2F7, E2F8, EBF1, EBF3, EGR1, EGR2, EGR3, EGR4, EHF, ELF1, ELF2, ELF3, ELF4, ELF5, ELK1, ELK3, ELK4, EMX1, EMX2, EN1, EN2, EOMES, ERF, ERG, ESR1, ESR2, ESRRA, ESRRB, ESX1, ETS1, ETS2, ETV1, ETV2, ETV3, ETV4, ETV5, ETV6, EVX1, EVX2, FERD3L, FEV, FIGLA, FLI1, FOS, FOSL1, FOSL2, FOXA1, FOXA2, FOXA3, FOXB1, FOXC1, FOXC2, FOXD1, FOXD2, FOXE1, FOXF2, FOXG1, FOXH1, FOXI1, FOXK1, FOXK2, FOXL1, FOXN3, FOXO3, FOXO4, FOXO6, FOXP1, FOXP2, FOXP3, GABPA, GATA1, GATA2, GATA3, GATA4, GATA5, GATA6, GBX1, GBX2, GCM1, GCM2, GFI1, GLI2, GLI3, GLIS1, GLIS2, GLIS3, GMEB2, GRHL1, GRHL2, GSC, GSC2, GSX1, GSX2, HAND2, HES1, HES2, HES5, HES6, HES7, HESX1, HEY1, HEY2, HIC2, HIF1A, HINFP, HLF, HLTF, HMBOX1, HNF1A, HNF1B, HNF4A, HNF4G, HOXA1, HOXA10, HOXA13, HOXA2, HOXA4, HOXA5, HOXA6, HOXA7, HOXA9, HOXB13, HOXB2, HOXB3, HOXB4, HOXB5, HOXB6, HOXB7, HOXB8, HOXB9, HOXC10, HOXC11, HOXC12, HOXC13, HOXC4, HOXC8, HOXC9, HOXD10, HOXD11, HOXD12, HOXD13, HOXD3, HOXD4, HOXD8, HOXD9, HSF1, HSF2, HSF4, IKZF1, INSM1, IRF1, IRF2, IRF3, IRF4, IRF5, IRF6, IRF7, IRF8, IRF9, ISL2, ISX, JDP2, JUN, JUNB, JUND, KLF10, KLF11, KLF13, KLF14, KLF15, KLF16, KLF17, KLF2, KLF3, KLF4, KLF5, KLF6, KLF9, LBX1, LBX2, LEF1, LHX1, LHX2, LHX5, LHX6, LHX9, LIN54, LMX1A, LMX1B, MAF, MAFA, MAFF, MAFG, MAFK, MAX, MAZ, MEF2A, MEF2B, MEF2C, MEF2D, MEIS1, MEIS2, MEIS3, MEOX1, MEOX2, MGA, MITF, MIXL1, MLX, MLXIPL, MNT, MNX1, MSANTD3, MSC, MSGN1, MSX1, MSX2, MTF1, MXI1, MYB, MYBL1, MYBL2, MYC, MYCN, MYF5, MYF6, MYOD1, MYOG, MZF1, NEUROD1, NEUROD2, NEUROG1, NEUROG2, NFAT5, NFATC1, NFATC2, NFATC3, NFATC4, NFE2, NFE2L1, NFIA, NFIB, NFIC, NFIL3, NFIX, NFKB1, NFKB2, NFYA, NFYB, NFYC, NHLH1, NHLH2, NKX2-2, NKX2-3, NKX2-5, NKX2-8, NKX6-1, NKX6-2, NKX6-3, NOTO, NR1D1, NR1D2, NR1H4, NR1I2, NR1I3, NR2C1, NR2C2, NR2F1, NR2F2, NR3C1, NR3C2, NR4A1, NR4A2, NR5A1, NR6A1, NRF1, NRL, OLIG1, OLIG2, OLIG3, ONECUT1, ONECUT2, ONECUT3, OSR1, OSR2, OTX1, OTX2, OVOL1, OVOL2, PAX1, PAX3, PAX4, PAX5, PAX6, PAX7, PAX9, PBX1, PBX2, PBX3, PDX1, PHOX2A, PHOX2B, PITX1, PITX2, PITX3, PKNOX1, PKNOX2, PLAG1, PLAGL2, POU1F1, POU2F1, POU2F2, POU2F3, POU3F1, POU3F2, POU3F3, POU3F4, POU4F1, POU4F2, POU4F3, POU5F1, POU5F1B, POU6F1, POU6F2, PPARD, PPARG, PRDM1, PRDM4, PROP1, PROX1, PRRX1, PRRX2, RARA, RAX, RAX2, RBPJ, REL, RELA, RELB, REST, RFX1, RFX2, RFX3, RFX4, RFX5, RFX7, RHOXF1, RORA, RORB, RORC, RREB1, RUNX1, RUNX2, RUNX3, RXRB, RXRG, SCRT1, SCRT2, SHOX, SIX1, SIX2, SMAD3, SMAD5, SNAI1, SNAI2, SNAI3, SOHLH2, SOX10, SOX12, SOX13, SOX14, SOX15, SOX18, SOX2, SOX21, SOX4, SOX8, SOX9, SP1, SP2, SP3, SP4, SP8, SP9, SPDEF, SPI1, SPIB, SPIC, SREBF1, SREBF2, SRF, SRY, STAT1, STAT3, TBP, TBR1, TBX1, TBX15, TBX18, TBX19, TBX2, TBX20, TBX21, TBX3, TBX4, TBX5, TBX6, TBXT, TCF3, TCF4, TCF7, TCF7L1, TCF7L2, TCFL5, TEAD1, TEAD2, TEAD3, TEAD4, TEF, TFAP2A, TFAP2B, TFAP2C, TFAP2E, TFAP4, TFCP2, TFDP1, TFE3, TFEB, TFEC, TGIF1, TGIF2, TGIF2LX, TGIF2LY, THAP1, THAP11, THRB, TLX2, TP53, TP63, TP73, TWIST1, UNCX, USF1, USF2, VAX1, VAX2, VDR, VENTX, VEZF1, VSX1, VSX2, XBP1, YY1, YY2, ZBED1, ZBTB12, ZBTB14, ZBTB18, ZBTB26, ZBTB32, ZBTB33, ZBTB6, ZBTB7A, ZBTB7B, ZBTB7C, ZEB1, ZFP42, ZFP57, ZIC1, ZIC3, ZIC4, ZIC5, ZKSCAN1, ZKSCAN5, ZNF135, ZNF136, ZNF140, ZNF143, ZNF148, ZNF16, ZNF24, ZNF263, ZNF274, ZNF282, ZNF317, ZNF341, ZNF354C, ZNF382, ZNF384, ZNF410, ZNF449, ZNF460, ZNF528, ZNF652, ZNF682, ZNF684, ZNF740, ZNF75D, ZSCAN29, ZSCAN4
Column: pnas.2212578120.sd02.xlsx-E7_5AE_v_allothercells_Motifs-motif_name; pnas.2212578120.sd02.xlsx-E7_5NCCProg_v_E7_5AE_Motifs-motif_name; pnas.2212578120.sd02.xlsx-E7_5NCCProg_v_allcells_motifs-motif_name; pnas.2212578120.sd02.xlsx-E8_25pmNCC_v_E7_5NCCProg_Motifs-motif_name; pnas.2212578120.sd02.xlsx-E7_5NCCProg_v_E8_25pmNCC_Motifs-motif_name; and 15 more
Caption: Dataset S02 (XLSX)  Click here for additional data file

Genes (552): ALX3, ARGFX, ARNT2, ASCL1, ATF2, ATF3, ATF4, ATF6, ATF7, ATOH7, BACH1, BACH2, BARHL1, BARHL2, BARX1, BARX2, BATF, BATF3, BCL6, BCL6B, BHLHE22, BHLHE23, BHLHE40, BHLHE41, BSX, CDX1, CDX2, CDX4, CEBPA, CEBPB, CEBPD, CEBPE, CEBPG, CENPB, CLOCK, CREB1, CREB3, CREB3L1, CREB3L4, CREM, CTCF, CTCFL, DBP, DLX5, DLX6, DMRT3, DMRTA2, DMRTC2, DPRX, DRGX, DUX4, DUXA, E2F1, E2F2, E2F3, E2F4, E2F6, E2F7, E2F8, EBF1, EBF3, EGR1, EGR2, EGR3, EGR4, EHF, ELF1, ELF2, ELF3, ELF4, ELF5, ELK1, ELK3, ELK4, EMX1, EN1, EN2, EOMES, ERF, ERG, ESR1, ESR2, ESRRA, ESRRB, ESX1, ETS1, ETS2, ETV1, ETV2, ETV3, ETV4, ETV5, ETV6, EVX2, FERD3L, FEV, FIGLA, FLI1, FOS, FOSL1, FOSL2, FOXA1, FOXA2, FOXA3, FOXB1, FOXC1, FOXC2, FOXD1, FOXD2, FOXE1, FOXF2, FOXG1, FOXH1, FOXI1, FOXK1, FOXK2, FOXL1, FOXN3, FOXO3, FOXO4, FOXO6, FOXP1, FOXP2, FOXP3, GABPA, GATA1, GATA2, GATA3, GATA4, GATA5, GATA6, GBX1, GBX2, GCM1, GCM2, GFI1, GLI2, GLI3, GLIS1, GLIS2, GLIS3, GMEB2, GRHL1, GRHL2, GSC, GSC2, GSX1, GSX2, HAND2, HES1, HES2, HES5, HES6, HES7, HESX1, HEY1, HEY2, HIC2, HIF1A, HINFP, HLF, HLTF, HMBOX1, HNF1A, HNF1B, HNF4A, HNF4G, HOXA1, HOXA10, HOXA13, HOXA2, HOXA4, HOXA5, HOXA6, HOXA7, HOXA9, HOXB13, HOXB2, HOXB3, HOXB4, HOXB5, HOXB6, HOXB7, HOXB8, HOXB9, HOXC10, HOXC11, HOXC12, HOXC13, HOXC4, HOXC8, HOXC9, HOXD10, HOXD11, HOXD12, HOXD13, HOXD3, HOXD4, HOXD8, HOXD9, HSF1, HSF2, HSF4, IKZF1, INSM1, IRF1, IRF2, IRF3, IRF4, IRF5, IRF6, IRF7, IRF8, IRF9, ISL2, ISX, JDP2, JUN, JUNB, KLF10, KLF11, KLF13, KLF14, KLF15, KLF16, KLF17, KLF2, KLF3, KLF4, KLF5, KLF6, KLF9, LBX1, LBX2, LEF1, LHX1, LHX2, LHX5, LHX6, LHX9, LIN54, LMX1A, LMX1B, MAF, MAFA, MAFF, MAFG, MAFK, MAX, MAZ, MEF2A, MEF2B, MEF2C, MEF2D, MEIS1, MEIS2, MEIS3, MEOX1, MEOX2, MGA, MITF, MIXL1, MLX, MLXIPL, MNT, MNX1, MSANTD3, MSC, MSGN1, MSX1, MSX2, MTF1, MXI1, MYB, MYBL1, MYBL2, MYC, MYCN, MYF5, MYF6, MYOD1, MYOG, MZF1, NEUROD1, NEUROD2, NEUROG1, NEUROG2, NFAT5, NFATC1, NFATC2, NFATC3, NFATC4, NFE2, NFE2L1, NFIA, NFIB, NFIC, NFIL3, NFIX, NFKB1, NFKB2, NFYA, NFYB, NFYC, NHLH1, NHLH2, NKX2-2, NKX2-3, NKX2-5, NKX2-8, NKX6-1, NKX6-2, NKX6-3, NOTO, NR1D1, NR1D2, NR1H4, NR1I2, NR1I3, NR2C1, NR2C2, NR2F1, NR2F2, NR3C1, NR3C2, NR4A1, NR4A2, NR5A1, NR6A1, NRF1, NRL, OLIG1, ONECUT1, ONECUT2, ONECUT3, OSR1, OSR2, OTX1, OTX2, OVOL1, OVOL2, PAX1, PAX3, PAX4, PAX5, PAX6, PAX7, PAX9, PBX1, PBX2, PBX3, PDX1, PHOX2A, PHOX2B, PITX1, PITX2, PITX3, PKNOX1, PKNOX2, PLAG1, PLAGL2, POU1F1, POU2F1, POU2F2, POU2F3, POU3F1, POU3F2, POU3F3, POU3F4, POU4F1, POU4F2, POU4F3, POU5F1, POU5F1B, POU6F1, POU6F2, PPARD, PPARG, PRDM1, PRDM4, PROP1, PROX1, PRRX1, PRRX2, RARA, RAX, RAX2, RBPJ, REL, RELA, RELB, REST, RFX1, RFX2, RFX3, RFX4, RFX5, RFX7, RHOXF1, RORA, RORB, RORC, RREB1, RUNX1, RUNX2, RUNX3, RXRB, RXRG, SCRT1, SCRT2, SHOX, SIX1, SIX2, SMAD3, SMAD5, SNAI1, SNAI2, SNAI3, SOHLH2, SOX10, SOX12, SOX13, SOX14, SOX15, SOX18, SOX2, SOX21, SOX4, SOX8, SOX9, SP1, SP2, SP3, SP4, SP8, SP9, SPDEF, SPI1, SPIB, SPIC, SREBF1, SREBF2, SRF, SRY, STAT1, STAT3, TBP, TBR1, TBX1, TBX15, TBX18, TBX19, TBX2, TBX20, TBX21, TBX3, TBX4, TBX5, TBX6, TBXT, TCF3, TCF4, TCF7, TCF7L1, TCF7L2, TCFL5, TEAD1, TEAD2, TEAD3, TEAD4, TEF, TFAP2A, TFAP2B, TFAP2C, TFAP2E, TFAP4, TFCP2, TFDP1, TFE3, TFEB, TFEC, TGIF1, TGIF2, TGIF2LX, TGIF2LY, THAP1, THAP11, THRB, TLX2, TP53, TP63, TP73, TWIST1, UNCX, USF1, USF2, VAX1, VAX2, VDR, VENTX, VEZF1, VSX1, VSX2, XBP1, YY1, YY2, ZBED1, ZBTB12, ZBTB14, ZBTB18, ZBTB26, ZBTB32, ZBTB33, ZBTB6, ZBTB7A, ZBTB7B, ZBTB7C, ZEB1, ZFP42, ZFP57, ZIC1, ZIC3, ZIC4, ZIC5, ZKSCAN1, ZKSCAN5, ZNF135, ZNF136, ZNF140, ZNF143, ZNF148, ZNF16, ZNF24, ZNF263, ZNF274, ZNF282, ZNF317, ZNF341, ZNF354C, ZNF382, ZNF384, ZNF410, ZNF449, ZNF460, ZNF528, ZNF652, ZNF682, ZNF684, ZNF740, ZNF75D, ZSCAN29, ZSCAN4
Column: pnas.2212578120.sd07.xlsx-Sheet6-Unnamed_2
Caption: Dataset S07 (XLSX)  Click here for additional data file

Genes (558): ALX3, ARGFX, ARNT2, ASCL1, ATF2, ATF3, ATF4, ATF6, ATF7, ATOH7, BACH1, BACH2, BARHL1, BARHL2, BARX1, BARX2, BATF, BATF3, BCL6, BCL6B, BHLHE22, BHLHE23, BHLHE40, BHLHE41, BSX, CDX1, CDX2, CDX4, CEBPA, CEBPB, CEBPD, CEBPE, CEBPG, CENPB, CLOCK, CREB1, CREB3, CREB3L1, CREB3L4, CREM, CTCF, CTCFL, CUX1, CUX2, DBP, DLX5, DLX6, DMRT3, DMRTA2, DMRTC2, DPRX, DRGX, DUX4, DUXA, E2F1, E2F2, E2F3, E2F4, E2F6, E2F7, E2F8, EBF1, EBF3, EGR1, EGR2, EGR3, EGR4, EHF, ELF1, ELF2, ELF3, ELF4, ELF5, ELK1, ELK3, ELK4, EMX1, EMX2, EN1, EN2, EOMES, ERF, ERG, ESR1, ESR2, ESRRA, ESRRB, ESX1, ETS1, ETS2, ETV1, ETV2, ETV3, ETV4, ETV5, ETV6, EVX1, EVX2, FERD3L, FEV, FIGLA, FLI1, FOS, FOSL1, FOSL2, FOXA1, FOXA2, FOXA3, FOXB1, FOXC1, FOXC2, FOXD1, FOXD2, FOXE1, FOXF2, FOXG1, FOXH1, FOXI1, FOXK1, FOXK2, FOXL1, FOXN3, FOXO3, FOXO4, FOXO6, FOXP1, FOXP2, FOXP3, GABPA, GATA1, GATA2, GATA3, GATA4, GATA5, GATA6, GBX1, GBX2, GCM1, GCM2, GFI1, GLI2, GLI3, GLIS1, GLIS2, GLIS3, GMEB2, GRHL1, GRHL2, GSC, GSC2, GSX1, GSX2, HAND2, HES1, HES2, HES5, HES6, HES7, HESX1, HEY1, HEY2, HIC2, HIF1A, HINFP, HLF, HLTF, HMBOX1, HNF1A, HNF1B, HNF4A, HNF4G, HOXA1, HOXA10, HOXA13, HOXA2, HOXA4, HOXA5, HOXA6, HOXA7, HOXA9, HOXB13, HOXB2, HOXB3, HOXB4, HOXB5, HOXB6, HOXB7, HOXB8, HOXB9, HOXC10, HOXC11, HOXC12, HOXC13, HOXC4, HOXC8, HOXC9, HOXD10, HOXD11, HOXD12, HOXD13, HOXD3, HOXD4, HOXD8, HOXD9, HSF1, HSF2, HSF4, IKZF1, INSM1, IRF1, IRF2, IRF3, IRF4, IRF5, IRF6, IRF7, IRF8, IRF9, ISL2, ISX, JDP2, JUN, JUNB, JUND, KLF10, KLF11, KLF13, KLF14, KLF15, KLF16, KLF17, KLF2, KLF3, KLF4, KLF5, KLF6, KLF9, LBX1, LBX2, LEF1, LHX1, LHX2, LHX5, LHX6, LHX9, LIN54, LMX1A, LMX1B, MAF, MAFA, MAFF, MAFG, MAFK, MAX, MAZ, MEF2A, MEF2B, MEF2C, MEF2D, MEIS1, MEIS2, MEIS3, MEOX1, MEOX2, MGA, MITF, MIXL1, MLX, MLXIPL, MNT, MNX1, MSANTD3, MSC, MSGN1, MSX1, MSX2, MTF1, MXI1, MYB, MYBL1, MYBL2, MYC, MYCN, MYF5, MYF6, MYOD1, MYOG, MZF1, NEUROD1, NEUROG1, NEUROG2, NFAT5, NFATC1, NFATC2, NFATC3, NFATC4, NFE2, NFE2L1, NFIA, NFIB, NFIC, NFIL3, NFIX, NFKB1, NFKB2, NFYA, NFYB, NFYC, NHLH1, NHLH2, NKX2-2, NKX2-3, NKX2-5, NKX2-8, NKX6-1, NKX6-2, NKX6-3, NOTO, NR1D1, NR1D2, NR1H4, NR1I2, NR1I3, NR2C1, NR2C2, NR2F1, NR2F2, NR3C1, NR3C2, NR4A1, NR4A2, NR5A1, NR6A1, NRF1, NRL, OLIG1, OLIG2, OLIG3, ONECUT1, ONECUT2, ONECUT3, OSR1, OSR2, OTX1, OTX2, OVOL1, OVOL2, PAX1, PAX3, PAX4, PAX5, PAX6, PAX7, PAX9, PBX1, PBX2, PBX3, PDX1, PHOX2A, PHOX2B, PITX1, PITX2, PITX3, PKNOX1, PKNOX2, PLAG1, PLAGL2, POU1F1, POU2F1, POU2F2, POU2F3, POU3F1, POU3F2, POU3F3, POU3F4, POU4F1, POU4F2, POU4F3, POU5F1, POU5F1B, POU6F1, POU6F2, PPARD, PPARG, PRDM1, PRDM4, PROP1, PROX1, PRRX1, PRRX2, RARA, RAX, RAX2, RBPJ, REL, RELA, RELB, REST, RFX1, RFX2, RFX3, RFX4, RFX5, RFX7, RHOXF1, RORA, RORB, RORC, RREB1, RUNX1, RUNX2, RUNX3, RXRB, RXRG, SCRT1, SCRT2, SHOX, SIX1, SIX2, SMAD3, SMAD5, SNAI1, SNAI2, SNAI3, SOHLH2, SOX10, SOX12, SOX13, SOX14, SOX15, SOX18, SOX2, SOX21, SOX4, SOX8, SOX9, SP1, SP2, SP3, SP4, SP8, SP9, SPDEF, SPI1, SPIB, SPIC, SREBF1, SREBF2, SRF, SRY, STAT1, STAT3, TBP, TBR1, TBX1, TBX15, TBX18, TBX19, TBX2, TBX20, TBX21, TBX3, TBX4, TBX5, TBX6, TBXT, TCF3, TCF4, TCF7, TCF7L1, TCF7L2, TCFL5, TEAD1, TEAD2, TEAD3, TEAD4, TEF, TFAP2A, TFAP2B, TFAP2C, TFAP2E, TFAP4, TFCP2, TFDP1, TFE3, TFEB, TFEC, TGIF1, TGIF2, TGIF2LX, TGIF2LY, THAP1, THAP11, THRB, TLX2, TP53, TP63, TP73, TWIST1, UNCX, USF1, USF2, VAX1, VAX2, VDR, VENTX, VEZF1, VSX1, VSX2, XBP1, YY1, YY2, ZBED1, ZBTB12, ZBTB14, ZBTB18, ZBTB26, ZBTB32, ZBTB33, ZBTB6, ZBTB7A, ZBTB7B, ZBTB7C, ZEB1, ZFP42, ZFP57, ZIC1, ZIC3, ZIC4, ZIC5, ZKSCAN1, ZKSCAN5, ZNF135, ZNF136, ZNF140, ZNF143, ZNF148, ZNF16, ZNF24, ZNF263, ZNF274, ZNF282, ZNF317, ZNF341, ZNF354C, ZNF382, ZNF384, ZNF410, ZNF449, ZNF460, ZNF528, ZNF652, ZNF682, ZNF684, ZNF740, ZNF75D, ZSCAN29, ZSCAN4
Column: pnas.2212578120.sd07.xlsx-Sheet11-Unnamed_2
Caption: Dataset S07 (XLSX)  Click here for additional data file

Genes (556): ALX3, ARGFX, ARNT2, ASCL1, ATF2, ATF3, ATF4, ATF6, ATF7, ATOH7, BACH1, BACH2, BARHL1, BARHL2, BARX1, BARX2, BATF, BATF3, BCL6, BCL6B, BHLHE22, BHLHE23, BHLHE40, BHLHE41, BSX, CDX1, CDX2, CDX4, CEBPA, CEBPB, CEBPD, CEBPE, CEBPG, CENPB, CLOCK, CREB1, CREB3, CREB3L1, CREB3L4, CREM, CTCF, CTCFL, CUX1, CUX2, DBP, DLX5, DLX6, DMRT3, DMRTA2, DMRTC2, DPRX, DRGX, DUX4, DUXA, E2F1, E2F2, E2F3, E2F4, E2F6, E2F7, E2F8, EBF1, EBF3, EGR1, EGR2, EGR3, EGR4, EHF, ELF1, ELF2, ELF3, ELF4, ELF5, ELK1, ELK3, ELK4, EMX1, EMX2, EN1, EN2, EOMES, ERF, ERG, ESR1, ESR2, ESRRA, ESRRB, ESX1, ETS1, ETS2, ETV1, ETV2, ETV3, ETV4, ETV5, ETV6, EVX1, EVX2, FERD3L, FEV, FIGLA, FLI1, FOS, FOSL1, FOSL2, FOXA1, FOXA2, FOXA3, FOXB1, FOXC1, FOXC2, FOXD1, FOXD2, FOXE1, FOXF2, FOXG1, FOXH1, FOXI1, FOXK1, FOXK2, FOXL1, FOXN3, FOXO3, FOXO4, FOXO6, FOXP1, FOXP2, FOXP3, GABPA, GATA1, GATA2, GATA3, GATA4, GATA5, GATA6, GBX1, GBX2, GCM1, GCM2, GFI1, GLI2, GLI3, GLIS1, GLIS2, GLIS3, GMEB2, GRHL1, GRHL2, GSC, GSC2, GSX1, GSX2, HAND2, HES1, HES2, HES5, HES6, HES7, HESX1, HEY1, HEY2, HIC2, HIF1A, HINFP, HLF, HLTF, HMBOX1, HNF1A, HNF1B, HNF4A, HNF4G, HOXA1, HOXA10, HOXA13, HOXA2, HOXA4, HOXA5, HOXA6, HOXA7, HOXA9, HOXB13, HOXB2, HOXB3, HOXB4, HOXB5, HOXB6, HOXB7, HOXB8, HOXB9, HOXC10, HOXC11, HOXC12, HOXC13, HOXC4, HOXC8, HOXC9, HOXD10, HOXD11, HOXD12, HOXD13, HOXD3, HOXD4, HOXD8, HOXD9, HSF1, HSF2, HSF4, IKZF1, INSM1, IRF1, IRF2, IRF3, IRF4, IRF5, IRF6, IRF7, IRF8, IRF9, ISL2, ISX, JDP2, JUN, JUNB, KLF10, KLF11, KLF13, KLF14, KLF15, KLF16, KLF17, KLF2, KLF3, KLF4, KLF5, KLF6, KLF9, LBX1, LBX2, LEF1, LHX1, LHX2, LHX5, LHX6, LHX9, LIN54, LMX1A, LMX1B, MAF, MAFA, MAFF, MAFG, MAFK, MAX, MAZ, MEF2A, MEF2B, MEF2C, MEF2D, MEIS1, MEIS2, MEIS3, MEOX1, MEOX2, MGA, MITF, MIXL1, MLX, MLXIPL, MNT, MNX1, MSANTD3, MSC, MSGN1, MSX1, MSX2, MTF1, MXI1, MYB, MYBL1, MYBL2, MYC, MYCN, MYF5, MYF6, MYOD1, MYOG, MZF1, NEUROD1, NEUROD2, NEUROG1, NEUROG2, NFAT5, NFATC1, NFATC2, NFATC3, NFATC4, NFE2, NFE2L1, NFIA, NFIB, NFIC, NFIL3, NFIX, NFKB1, NFKB2, NFYA, NFYB, NFYC, NHLH1, NHLH2, NKX2-2, NKX2-3, NKX2-5, NKX2-8, NKX6-1, NKX6-2, NKX6-3, NOTO, NR1D1, NR1D2, NR1H4, NR1I2, NR1I3, NR2C1, NR2C2, NR2F1, NR2F2, NR3C1, NR3C2, NR4A1, NR4A2, NR5A1, NR6A1, NRF1, NRL, OLIG1, ONECUT1, ONECUT2, ONECUT3, OSR1, OSR2, OTX1, OTX2, OVOL1, OVOL2, PAX1, PAX3, PAX4, PAX5, PAX6, PAX7, PAX9, PBX1, PBX2, PBX3, PDX1, PHOX2A, PHOX2B, PITX1, PITX2, PITX3, PKNOX1, PKNOX2, PLAG1, PLAGL2, POU1F1, POU2F1, POU2F2, POU2F3, POU3F1, POU3F2, POU3F3, POU3F4, POU4F1, POU4F2, POU4F3, POU5F1, POU5F1B, POU6F1, POU6F2, PPARD, PPARG, PRDM1, PRDM4, PROP1, PROX1, PRRX1, PRRX2, RARA, RAX, RAX2, RBPJ, REL, RELA, RELB, REST, RFX1, RFX2, RFX3, RFX4, RFX5, RFX7, RHOXF1, RORA, RORB, RORC, RREB1, RUNX1, RUNX2, RUNX3, RXRB, RXRG, SCRT1, SCRT2, SHOX, SIX1, SIX2, SMAD3, SMAD5, SNAI1, SNAI2, SNAI3, SOHLH2, SOX10, SOX12, SOX13, SOX14, SOX15, SOX18, SOX2, SOX21, SOX4, SOX8, SOX9, SP1, SP2, SP3, SP4, SP8, SP9, SPDEF, SPI1, SPIB, SPIC, SREBF1, SREBF2, SRF, SRY, STAT1, STAT3, TBP, TBR1, TBX1, TBX15, TBX18, TBX19, TBX2, TBX20, TBX21, TBX3, TBX4, TBX5, TBX6, TBXT, TCF3, TCF4, TCF7, TCF7L1, TCF7L2, TCFL5, TEAD1, TEAD2, TEAD3, TEAD4, TEF, TFAP2A, TFAP2B, TFAP2C, TFAP2E, TFAP4, TFCP2, TFDP1, TFE3, TFEB, TFEC, TGIF1, TGIF2, TGIF2LX, TGIF2LY, THAP1, THAP11, THRB, TLX2, TP53, TP63, TP73, TWIST1, UNCX, USF1, USF2, VAX1, VAX2, VDR, VENTX, VEZF1, VSX1, VSX2, XBP1, YY1, YY2, ZBED1, ZBTB12, ZBTB14, ZBTB18, ZBTB26, ZBTB32, ZBTB33, ZBTB6, ZBTB7A, ZBTB7B, ZBTB7C, ZEB1, ZFP42, ZFP57, ZIC1, ZIC3, ZIC4, ZIC5, ZKSCAN1, ZKSCAN5, ZNF135, ZNF136, ZNF140, ZNF143, ZNF148, ZNF16, ZNF24, ZNF263, ZNF274, ZNF282, ZNF317, ZNF341, ZNF354C, ZNF382, ZNF384, ZNF410, ZNF449, ZNF460, ZNF528, ZNF652, ZNF682, ZNF684, ZNF740, ZNF75D, ZSCAN29, ZSCAN4
Column: pnas.2212578120.sd07.xlsx-Sheet12-Unnamed_2
Caption: Dataset S07 (XLSX)  Click here for additional data file

Genes (165): ASCL1, CTCFL, DLX5, DLX6, DRGX, E2F6, E2F7, E2F8, EBF1, EBF3, EGR2, EGR3, EGR4, ELK1, EMX1, EMX2, EN1, EN2, ESR1, ESR2, EVX1, EVX2, FIGLA, FOSL2, FOXG1, FOXP2, GBX1, GBX2, GCM2, GLI2, GLI3, GLIS1, GRHL1, GRHL2, GSX2, HES1, HEY2, HINFP, HOXA1, HOXA2, HOXA5, HOXA6, HOXA7, HOXB2, HOXB5, HOXB7, HOXB8, HOXC8, HOXD3, HOXD8, INSM1, IRF6, ISL2, KLF10, KLF11, KLF13, KLF14, KLF15, KLF16, KLF17, KLF2, KLF3, KLF4, KLF5, KLF6, KLF9, LBX1, LHX1, MAFK, MAX, MAZ, MEOX1, MEOX2, MGA, MSC, MYBL2, MYC, MYCN, MYOD1, NFIB, NFKB1, NFKB2, NHLH1, NHLH2, NOTO, NR1I2, NR2C1, NR2C2, NRF1, OTX1, PAX1, PAX5, PAX9, PDX1, PLAG1, PLAGL2, POU6F1, PPARD, PRDM1, PRRX2, RBPJ, RFX2, RFX7, RXRB, SCRT1, SCRT2, SIX1, SIX2, SNAI1, SNAI2, SNAI3, SP1, SP2, SP3, SP4, SP8, SP9, TBR1, TBX1, TBX15, TBX18, TBX3, TCF3, TCF4, TCF7, TCF7L2, TEAD1, TEAD2, TEAD3, TEAD4, TFAP2A, TFAP2B, TFAP2C, TFAP2E, TFCP2, TFDP1, TGIF2LX, TGIF2LY, THAP1, THRB, TLX2, USF1, VAX1, VAX2, VEZF1, VSX1, VSX2, ZBTB14, ZBTB33, ZBTB6, ZBTB7B, ZEB1, ZFP57, ZIC3, ZIC4, ZIC5, ZNF135, ZNF148, ZNF263, ZNF449, ZNF460, ZNF682, ZNF684, ZNF740, ZSCAN29
Column: pnas.2212578120.sd09.xlsx-Motif_enrichment_over_time-Unnamed_0; pnas.2212578120.sd09.xlsx-Cluster1-Arnt; pnas.2212578120.sd09.xlsx-Cluster1_Motif_Enrichment_OverT-Unnamed_0
Caption: Dataset S09 (XLSX)  Click here for additional data file

Genes (161): ATF2, ATF3, ATF4, ATF7, ATOH7, BACH1, BACH2, BARHL2, BARX1, BARX2, BATF, BATF3, BHLHE22, BHLHE23, CDX1, CEBPD, CEBPG, CREB1, DBP, DMRT3, DMRTA2, DMRTC2, EHF, ELF1, ELF3, ELF4, ELF5, ERF, ERG, ESRRA, ESRRB, ETS1, ETS2, ETV1, ETV2, ETV4, ETV6, FEV, FLI1, FOS, FOSL1, FOXD1, FOXH1, FOXN3, FOXO3, GABPA, GLIS3, HAND2, HLTF, HNF4A, HNF4G, HOXA13, HOXA4, HOXB13, HOXB4, HOXD13, HOXD4, HSF2, IKZF1, JDP2, JUN, JUNB, JUND, LEF1, MAF, MAFA, MEF2B, MEIS1, MEIS2, MSGN1, MXI1, MYF6, NEUROD1, NEUROD2, NEUROG1, NEUROG2, NFAT5, NFATC1, NFATC2, NFATC3, NFATC4, NFE2, NFE2L1, NFIA, NFIX, NKX2-5, NR1D1, NR1D2, NR1H4, NR1I3, NR2F1, NR2F2, NR3C1, NR3C2, NR4A1, NR4A2, NR5A1, NRL, OLIG1, OLIG2, OLIG3, OSR1, OSR2, OVOL1, OVOL2, PAX7, PBX1, PBX3, PKNOX1, POU2F2, POU4F1, POU4F2, POU4F3, POU5F1, POU6F2, PRDM4, RARA, RORA, RORB, RORC, RUNX1, RXRG, SMAD5, SOX10, SOX12, SOX13, SOX14, SOX15, SOX18, SOX2, SOX21, SOX4, SOX8, SOX9, SPI1, SPIB, SPIC, SREBF1, SREBF2, SRY, STAT1, STAT3, TBX20, TEF, TWIST1, VDR, ZBED1, ZBTB18, ZBTB26, ZBTB32, ZFP42, ZNF136, ZNF24, ZNF274, ZNF282, ZNF317, ZNF341, ZNF382, ZNF528, ZNF652, ZSCAN4
Column: pnas.2212578120.sd09.xlsx-Cluster2-Ar; pnas.2212578120.sd09.xlsx-Cluster2_Motif_Enrichment_OverT-Unnamed_0
Caption: Dataset S09 (XLSX)  Click here for additional data file

Genes (233): ALX3, ARGFX, ARNT2, ATF6, BARHL1, BCL6, BCL6B, BHLHE40, BHLHE41, BSX, CDX2, CDX4, CEBPA, CEBPB, CEBPE, CENPB, CLOCK, CREB3, CREB3L1, CREB3L4, CREM, CTCF, CUX1, CUX2, DPRX, DUX4, DUXA, E2F1, E2F2, E2F3, E2F4, EGR1, ELF2, ELK3, ELK4, EOMES, ESX1, ETV3, ETV5, FERD3L, FOXA1, FOXA2, FOXA3, FOXB1, FOXC1, FOXC2, FOXD2, FOXE1, FOXF2, FOXI1, FOXK1, FOXK2, FOXL1, FOXO4, FOXO6, FOXP1, FOXP3, GATA1, GATA2, GATA3, GATA4, GATA5, GATA6, GCM1, GFI1, GLIS2, GMEB2, GSC, GSC2, GSX1, HES2, HES5, HES6, HES7, HESX1, HEY1, HIC2, HIF1A, HLF, HMBOX1, HNF1A, HNF1B, HOXA10, HOXA9, HOXB3, HOXB6, HOXB9, HOXC10, HOXC11, HOXC12, HOXC13, HOXC4, HOXC9, HOXD10, HOXD11, HOXD12, HOXD9, HSF1, HSF4, IRF1, IRF2, IRF3, IRF4, IRF5, IRF7, IRF8, IRF9, ISX, LBX2, LHX2, LHX5, LHX6, LHX9, LIN54, LMX1A, LMX1B, MAFF, MAFG, MEF2A, MEF2C, MEF2D, MEIS3, MITF, MIXL1, MLX, MLXIPL, MNT, MNX1, MSANTD3, MSX1, MSX2, MTF1, MYB, MYBL1, MYF5, MYOG, MZF1, NFIC, NFIL3, NFYA, NFYB, NFYC, NKX2-2, NKX2-3, NKX2-8, NKX6-1, NKX6-2, NKX6-3, NR6A1, ONECUT1, ONECUT2, ONECUT3, OTX2, PAX3, PAX4, PAX6, PBX2, PHOX2A, PHOX2B, PITX1, PITX2, PITX3, PKNOX2, POU1F1, POU2F1, POU2F3, POU3F1, POU3F2, POU3F3, POU3F4, POU5F1B, PPARG, PROP1, PROX1, PRRX1, RAX, RAX2, REL, RELA, RELB, REST, RFX1, RFX3, RFX4, RFX5, RHOXF1, RREB1, RUNX2, RUNX3, SHOX, SMAD3, SOHLH2, SPDEF, SRF, TBP, TBX19, TBX2, TBX21, TBX4, TBX5, TBX6, TBXT, TCF7L1, TCFL5, TFAP4, TFE3, TFEB, TFEC, TGIF1, TGIF2, THAP11, TP53, TP63, TP73, UNCX, USF2, VENTX, XBP1, YY1, YY2, ZBTB12, ZBTB7A, ZBTB7C, ZIC1, ZKSCAN1, ZKSCAN5, ZNF140, ZNF143, ZNF16, ZNF354C, ZNF384, ZNF410, ZNF75D
Column: pnas.2212578120.sd09.xlsx-Cluster3-Ahr_Arnt; pnas.2212578120.sd09.xlsx-Cluster3_Motif_Enrichment_OverT-Unnamed_0
Caption: Dataset S09 (XLSX)  Click here for additional data file

Genes (12): E2F1, E2F3, E2F4, E2F6, E2F7, GFY, KLF14, NKRF, NRF1, RFX1, YY1, ZNF711
Column: pnas.2212578120.sd16.xlsx-cluster_4_motifsknownResults-Unnamed_16
Caption: Dataset S16 (XLSX)  Click here for additional data file

Paper: PMC9963983 (part 1 of 4)
